Paper: PMC12446542
Source: Rummagene, which extracts columns of genes from supplementary tables. Genes are given as human symbols even where the study used another organism, and not in the table's order.

Column: mmc2.xlsx-up-regulated-12_significantly_upregulated_genes_with_enhanced_H3K18la_after_MLN4924_treatment
Genes (9): GCLM, TALDO1, CHAC1, HSPA6, B4GALNT1, SFN, TRIM16, NQO1, EID3

Column: mmc2.xlsx-down-regulated-71_significantly_downregulated_genes_with_enhanced_H3K18la_after_MLN4924_treatment
Genes (64): PERM1, SH3TC1, CA11, TMC8, DDIT4, ABLIM2, C20orf144, GRIK4, SORCS2, INS-IGF2, ALDH3B1, SARDH, SPEF2, EPPK1, FAM20C, VAX2, CDC42BPG, CAPN11, PKP3, MUC5B, RELB, GALNT12, ICAM4, KCNN3, VSTM2L, FBLN1, ADAMTS7, TNFAIP2, CORO2A, RIN1, TCP11L2, RAC2, PLD4, PTK6, AQP3, TGM2, ASS1, CSF1, CCDC88B, SLCO4A1, PGF, NFKBIA, CEMIP, DHX58, CREB3L1, GOLGA7B, CD82, SLC37A2, OPLAH, GNG7, PTPRU, RASGRF1, EBI3, STMN3, RAB37, ANGPTL2, CLIC3, RRAD, HCAR1, VEGFA, ITGB4, WNT7B, SYTL1, ALDH6A1
